Paper: PMC11368688 (part 8 of 34)
Source: Rummagene, which extracts columns of genes from supplementary tables. Genes are given as human symbols even where the study used another organism, and not in the table's order.

Column: mmc3.xlsx-RPE_biological_process-Unnamed_487
Genes (59): ALDH1L1 ASPSCR1 BRD4 CLSTN1 CRAT CROCC CSPG4 CXADR DBN1 DDX3X DDX46 DNAJC3 EGFR EMILIN1 ERLIN2 GOLGA2 GPD1L GPX1 GSTO1 HACD3 HK1 IGF2R IPO7 KRT17 KRT6B LAMA2 MT-ND4 MTREX MYH10 MYO1C NANS NUP153 PDGFRB PGK1 PPIG PRKCD PTBP1 PTMA PTN RPRD2 SDCBP SEC22B SERPINA1 SMARCE1 SORCS2 SRC SRP54 SRSF4 SYT17 TAP2 TFRC TGFB2 TMOD1 TNFRSF14 USP5 VMA12 VPS26B WDR77 YWHAE

Column: mmc3.xlsx-RPE_biological_process-Unnamed_488
Genes (56): ADSS2 AP2M1 APP ATIC ATP5PB ATXN10 BCAS2 CDH3 CLU CPSF7 CRB2 CUL3 CYB5R1 DAB2IP DCTD DLG3 DPYSL2 GDI2 GGCT GLUD1 GLUL GOLGA2 HARS2 HLA-C HNRNPD HNRNPH1 LOXL1 MACROH2A1 MSN MTA2 MTOR MYO1D NAGK NUP160 PDLIM7 PLOD2 PLXNB2 PPP1R9A PTPRA RPL26 RPL6 SFPQ SIN3A SIRPA SLC2A1 SRC SRSF5 TECR TFRC THBS1 TJP1 TM9SF2 TRA2B TUBB4B USO1 WBP11

Column: mmc3.xlsx-RPE_biological_process-Unnamed_489
Genes (57): ABCD3 ADAM10 ADO AP1S2 BAX CA2 CACNA2D1 CAMSAP3 CCT3 CCT5 CYP1B1 DKC1 EGFR EIF3B EPN1 FAF2 FKBP1A FXR1 GFPT1 GOLGA4 GPI HCFC1 HNRNPK HNRNPR IGF2BP2 LAMA5 LNPEP LPCAT1 MACF1 MAP2K4 MMP14 MTX3 MVP NDUFA5 NIPBL NTPCR NUP58 NUP98 PDCD4 PEF1 PFAS PPP1R10 PPP2R1A PRDX6 RAB5B RBBP5 RBM15B RPL21 RPL27 RPL37A SF3A1 SF3B6 SULF1 THOC1 TTR VTA1 YWHAE

Column: mmc3.xlsx-RPE_biological_process-Unnamed_490
Genes (56): AARS1 ABI2 ADAM10 AGRN AKR1B1 ANK3 BAIAP2 CAPN2 CAST CD9 CLTC CNTNAP1 CUL3 DBNL DCTN1 DLG3 EPHB2 EXOSC10 GDA GJA1 GLUD1 GMFB GPM6A GPX1 GUK1 LTBP2 MACF1 MOG NSDHL NUP155 NUP62 NUP88 PLD1 PODN PREB PSMC5 PTBP1 RBM15 RPL18 SCPEP1 SMPDL3B SNRPD3 SPR SRP19 SRSF7 STMN1 TAGLN2 TBL1XR1 TFIP11 THRAP3 TRIM28 TSFM U2SURP UBE2Z VAPB YWHAQ

Column: mmc3.xlsx-RPE_biological_process-Unnamed_491
Genes (58): ADD1 ADK AGPAT4 ANP32A ANXA1 ARL3 CCAR2 CLSTN1 DNASE1L1 DSC2 EIF4A2 ELOB FRZB GFPT1 GNAQ GOT1 GPX1 HNRNPA2B1 HNRNPR HSD17B12 IGF2BP2 ILK IPO7 IPO9 KHDRBS1 KRT18 LGALS3 LIN7A LRPPRC MAPK1 MARK2 MATR3 MBD3 MOGS MT-ND4 NDUFA6 NDUFS4 NUBP1 OGDHL PLXNB2 PSPC1 PTPRF RAB18 RBBP5 RBM25 RING1 S100A13 SEC22B SH3GLB1 SLC12A2 SLC2A13 SNX25 SRSF10 TARDBP TGFB2 TPM1 USP9X WDR5

Column: mmc3.xlsx-RPE_biological_process-Unnamed_492
Genes (60): APPL1 ARFGAP1 ARL3 CTNNB1 DBNL DDR2 EDC4 EHD1 ELOB EPHB2 ERBIN FLNA GNAO1 HMGCL HNRNPK HNRNPU HSPB8 IGFBP5 ITGA3 ITGA6 ITIH5 KRT18 LMBRD1 MAP1B MTOR MYLK NUP133 NUP160 NUP37 NUP58 PNPLA6 POGLUT1 POGLUT3 PRODH PSMD3 PTGFRN QDPR QKI RAB2A RAD23B RALA RBM14 RPL26 RPL37A S100A7 SERPINF1 SLC25A1 SMCHD1 SNRPA SRSF10 SSRP1 STXBP2 SUGT1 TCP1 TFAM TMEM175 WARS1 WDR5 WDR77 ZDHHC5

Column: mmc3.xlsx-RPE_biological_process-Unnamed_493
Genes (57): AASDHPPT ABI2 ACADM AKR7A2 ALYREF ANXA2 AP2A1 AP2B1 CAD CLTC CLU CSTF3 CTR9 DCN FUBP1 GDI1 GGCX GTF3C1 GUK1 HNRNPD HSPG2 IMPA1 LYZ MAN2A1 MAOB MAP2K2 MAPK3 MATN2 MLYCD MRAS NCBP1 NCBP3 NDUFS2 NIPBL NPM1 NRP2 PAFAH1B1 PDXK PDXP PICALM PPM1A PPP1R10 PPP5C PTGIS PTK7 RANBP2 RPL27 RPLP2 S100A9 SLC2A1 SPCS3 SRP54 SRSF10 STIP1 TFAM TGFB2 YWHAQ

Column: mmc3.xlsx-RPE_biological_process-Unnamed_494
Genes (56): ADD1 AGRN ANXA5 ATIC ATP6V1H BAX CNN2 COL1A2 CYB5R1 DCLK1 DDX41 DSG2 DVL3 ELMO2 ERLIN1 EXOSC10 FADS3 GJA1 GLG1 GNAS HNRNPH1 HSD17B4 KIRREL1 KRT18 MACROH2A1 MAPK3 MYO1D NCBP1 NUP133 NUP160 NUP62 PAK2 PAWR PGAM1 PLAA PLXNA1 POR PPP1R10 PPT1 PTPRK QKI RHBDD1 RPL30 RTCB S100A10 SCD5 SNRPC SNX12 SRSF5 TAP1 TCIRG1 TOP1 TRAPPC8 UFC1 VAMP3 XRCC6

Column: mmc3.xlsx-RPE_biological_process-Unnamed_495
Genes (57): AARS2 ABCA7 ACSS1 AGL ALYREF AMFR ANXA3 AP2B1 ARFGAP1 BIN1 C4A CAPZA1 CFL2 CRKL DDX18 DLAT DYNLL1 FLNB FOLR1 HNRNPU IGSF8 IPO7 KRAS MAP1B MRTO4 MTOR MYO1C NAXE NFIX NMNAT1 NOG NOS1AP NXF1 PALS1 PCNA PDCD6IP PGM1 PHF5A PIK3C2A PLRG1 PSMD5 PTBP1 PTPRF RAB18 RBM15B RFC2 RHBDD1 SMARCA1 SNX27 SRP19 THY1 TPR TTR VPS13C WDR33 XRCC6 ZMYND8

Column: mmc3.xlsx-RPE_biological_process-Unnamed_496
Genes (59): AFDN AP1G1 BRD4 CAVIN1 CDC5L CPSF1 CUX1 CYC1 DCPS DDAH2 DHX9 EHD1 FABP5 FBN1 FN1 FOXK1 GAP43 GDA GSTM3 HPRT1 INPP5K IPO5 IPO7 IRF2BPL KHSRP LPCAT1 LRRN1 MACROH2A1 MGLL MIF MT-ND1 NCSTN NUP58 NUP88 P2RX4 PDGFRB PDK2 PKP2 PLPP3 PLXND1 PMVK PRPF6 PTPRK QDPR RAB6B RANBP2 RPL30 SF1 SORCS2 SUPT16H SV2A SYP TCOF1 TGFB2 THOC2 UBE2L3 VMA12 WDR1 ZC3H11A

Column: mmc3.xlsx-RPE_biological_process-Unnamed_497
Genes (59): ATP6AP2 BAX C2CD5 CAT CLTC CLU CNP CPNE1 CST3 DDX18 DDX41 DHCR24 DNASE1L1 DSC1 EXOSC10 FARSB FBN2 FOLR1 GATAD2A HAAO HSP90AB1 IAH1 INPP5A JAM3 KRT14 KRT6A LIG3 LONP2 LPCAT1 MAPK1 MAPK3 MPP2 MT-ND4 MTHFD1 NDUFA9 NENF NES RANBP1 RBM10 RNH1 SEC22B SFPQ SNRNP40 SPCS2 SRP19 SRSF7 SYMPK TARDBP TCP1 TFRC THOC1 THY1 TMEM65 TNFRSF14 VDAC1 VTA1 WASHC4 XRCC5 YWHAQ

Column: mmc3.xlsx-RPE_biological_process-Unnamed_498
Genes (59): ADSS2 ALDH1A1 APEX1 ATP1B1 CDH3 CLTA CPSF6 CUX1 DDAH1 DYNLL1 ENTPD8 ERBIN EXOSC4 FAF2 FHL1 FLNA GLS GSTM2 GTF3C3 GTF3C5 H1-10 HVCN1 IWS1 KRT18 KRT85 LHPP MSN MYH9 NCSTN NDUFB4 NDUFB8 NUP153 NUP205 PALLD PCNA PDLIM3 PPM1B PPME1 PPP1R9A PRKAR2A PRNP PUF60 RAP2B RPL26 RPL37A S100A6 SERPINB9 SLC35B2 SNRPB2 SNX12 SRRM1 TPR TYR UBE2Z UQCRB WDR1 WTAP XRN2 YWHAE

Column: mmc3.xlsx-RPE_biological_process-Unnamed_499
Genes (59): ACOT7 ACTN1 ACTR1A ADAR AP1G1 AP2A2 AP2B1 APP APPL1 ASPH CAD CAPN2 CCT2 CELF1 CFL1 CUL3 CXADR DCPS DPM1 DVL3 ERBIN GNPDA2 GPC1 GPD1L GPX1 GSTP1 GTF3C4 GYS1 H1-5 HDAC2 IGF2R LAMC1 LTBP2 ME1 MSN MTOR MVP NDUFB10 NIBAN1 NRP2 NSFL1C NTPCR NUP214 PABPN1 PHF5A PPIB PRNP PSIP1 RAB38 RALY RHBDD1 RPL27 S100A9 SNRPA SPCS3 SUPT6H TCIRG1 TMEM38A USO1

Column: mmc3.xlsx-RPE_biological_process-Unnamed_500
Genes (56): AFDN AP1S2 APP ATP5PB CBX8 CCT8 CFL1 CKAP5 COL4A2 CPSF1 CSTA CSTF1 CTR9 CUL3 DDX3X DHX9 EFEMP1 EIF4A3 EXOSC2 FUBP3 GTF3C2 GUK1 HNRNPH3 IL33 IPO7 JUP KPNB1 MAOB MTA1 MYH10 NPEPPS NUDT21 NUP35 NUP62 PARK7 PEPD PLOD2 POGLUT1 PTGIS RFC5 RPL30 RTN4IP1 S100A13 SARDH SCRIB SRPRA SUPT16H TMED1 TMED5 TMOD1 TRAM1 UBE2N UROD YWHAE YWHAZ ZC3H11A

Column: mmc3.xlsx-RPE_biological_process-Unnamed_501
Genes (56): AARS2 AHCY APPL1 BAIAP2 CA2 CBX3 CCAR1 CMPK1 COL4A2 CRYAB CUL3 DAB2IP DBN1 DDX39B EIF5 EMILIN1 GBA2 GFRA2 GPRC5B H1-5 IGFBP7 LIMS1 LLGL1 LPCAT1 MTOR NDUFB7 NUDT5 NUP58 PARP1 PGAM1 PLXNB2 POLR1C PPP3CB PSMB6 RAB18 RBBP5 RNH1 SBDS SFPQ SHMT1 SIRPA SLK SNRPC SNX27 SPTBN2 STT3B TGFB2 TIPRL TMED2 TTC7A TUBA1A TXNL4A UFL1 WASHC4 XRCC5 ZCCHC8

Column: mmc3.xlsx-RPE_biological_process-Unnamed_502
Genes (55): AARS2 ADH5 AGA AGRN AKR1B1 AP1B1 APEX1 ASS1 AZGP1 BDH2 BIN1 C3 CDK5RAP3 CHERP COTL1 COX7A2 CRK CSTA CSTF2 CTBP1 CYRIB DCTN1 DDR2 DYNLL1 EHD1 EIF3B FKBP1A HSD17B4 KRT18 MAP2K4 MTOR NDUFA7 NME1 NXF1 PFKL PGM1 PHGDH PPM1A PRPF6 PSMD3 PUF60 RHOB RPL18 RPS16 RPS8 SEC63 SERPINB9 SIN3A SNAP29 STS SULF1 SUPT6H TGFB1I1 TGFB2 TMED9

Column: mmc3.xlsx-RPE_biological_process-Unnamed_503
Genes (57): ADAM10 ADK ANGPTL4 AP1G1 AP2A1 AP2M1 APEH ARF5 ATP6AP1 ATP6V0A1 CCN2 CDC73 CELF1 CLTC CMBL CNTNAP1 CPSF6 CPZ CTR9 DAG1 DDB1 DUT EMP3 HDAC2 HTATSF1 IL33 INPP5K KDM1A LIN7A MACF1 MLYCD MRAS NCBP3 NDUFS2 NOG NXN PABPN1 PAFAH1B1 PDXP PGRMC1 PIP PLPP3 PLXND1 PRMT5 PRPS1 PSMA7 PSMD3 RAB11FIP1 RALB SF3A3 SNX25 THOC2 TRIM28 UBA2 WNT2B YWHAZ ZC3H11A

Column: mmc3.xlsx-RPE_biological_process-Unnamed_504
Genes (56): ABCD1 ABCD3 ABCE1 ADAR ADPRS ARL3 ATP5PB BAX C2CD5 CAD CAND1 CD47 CELF2 CELSR2 CTR9 DDX39B FUCA2 HNRNPUL1 HSP90AB1 IDUA IGF2BP2 ILF2 JUP KHSRP MAP1B MYBBP1A MYG1 MYH11 MYH9 NUP37 PFKP PGAM1 PLXNB3 PPCS PRDX2 PSME2 PTPRK RAB10 RAB11FIP1 RAB2A RBM39 RPL30 SARNP SERPINA1 SNX12 SPTBN2 SYMPK SYNGR1 TCP1 TPR TRAPPC1 UBAC2 UBXN4 UGDH XRCC6 ZDHHC5

Column: mmc3.xlsx-RPE_biological_process-Unnamed_505
Genes (57): ADD1 AK1 ALKBH5 AP2B1 BSG CELF2 CFL1 CSE1L CTR9 CTSV CTSZ DAGLB DPP7 EIF4A3 FLNA FUS GLDC GOLGA2 HSPA4 LNPK LTBP3 MYO1C NAXE NCOR2 NCSTN NDUFS6 NIBAN1 NPM1 NUP133 NUP153 NUP35 NUP54 PAF1 PARP1 PDXK PGM1 PGM5 PIN1 PKM PLCD1 PPA1 PSME1 PSMF1 PTP4A3 RAB10 RALA RPS8 RRP12 S100A7 SNRPB2 SRP54 SUPT16H SUPT6H TMED5 TTC7A XRCC5 YWHAQ

Column: mmc3.xlsx-RPE_biological_process-Unnamed_506
Genes (58): ABCC1 ABCD1 ADD1 AGPAT2 ATP6V1D BAX CAMSAP3 CAPN1 CAPN2 CNN2 CNTN1 COL1A2 CPSF1 CTNNBL1 DAG1 DHX9 DYNLL1 FABP5 FARSA FRZB HNRNPL HSP90AA1 INSR IWS1 LMBRD1 MAN2A1 MTDH NDUFB9 NEXN NUP153 P2RX4 PGM2 PLPP3 PMPCB PMVK PPA1 PRMT5 RAB5A RALY RFC1 RHBDD1 RPL18 S100A9 SCARB2 SIN3A SMARCA1 SNRPA1 SRSF5 TCIRG1 TFIP11 TGFB2 TM9SF4 TMED10 TMEM106B TXNL4A USO1 VAMP3 YARS1

Column: mmc3.xlsx-RPE_biological_process-Unnamed_507
Genes (57): AGL ANXA3 AP1G1 AP1S2 APEX1 CAPZA1 CAV1 CCNA2 CCT3 CDC73 CRK DBNL DNM1L DSG2 EIF4H ELAVL1 ENTPD8 EPS15 GNAS GPM6A HPRT1 HSP90AA1 HSP90AB1 ILK IMPDH2 INPP5A LGALS3 MAT2A NPEPPS NUTF2 PFKL PGK1 PIAS1 PKP2 PLXNB3 POGLUT1 PSME1 QKI RBM15B RNASEK RNH1 SCAI SEH1L SF3A2 SLMAP TFRC TIPRL TP53BP1 TTC7B TWF2 UFL1 UROD USO1 VDAC1 WASHC4 XRCC5 YWHAZ

Column: mmc3.xlsx-RPE_biological_process-Unnamed_508
Genes (57): ABCE1 ABI2 ABR AKAP12 ALKBH5 ANK3 ARFGEF2 CCN2 CLCN2 CNP CPSF2 CRMP1 CTSH CTSV CTSZ DAD1 DDR2 DDX39B DPM1 EGFR EXOSC8 FHL2 GLO1 GPS1 GSK3A HIP1 HNRNPC IGF2BP2 L2HGDH LHPP LIN7A MSN NCSTN NUP88 PAFAH1B1 PAFAH1B2 PALS1 PARP1 PMPCA PPP2R5D PRKAR2A PRPS1 RAC3 RPA1 RPL18 RPL7 RPLP2 SBDS SF3B4 SLC25A23 SLC2A3 SLK SRSF3 SYP TCERG1 TPR TWF1

Column: mmc3.xlsx-RPE_biological_process-Unnamed_509
Genes (55): AGPAT2 ATP6AP1 CCN2 CKB CPT1A DHX9 DNM1L ECHDC1 ELAVL1 EPS15 ERMN FIP1L1 GLYR1 HAAO HDGF IARS2 IGF1R LMAN1 LSM14A ME1 NAMPT NDUFC2 NDUFS4 NONO NPM1 NUMB NUP37 PARK7 PC PDGFRB PPP2CB PRDX2 PTN RAB5B RAC3 RBM4 RHBDD1 RIDA RPS16 RPS8 SEC22B SEH1L SERPINA3 SPCS2 SPTAN1 SRSF4 SRSF5 STAG2 SURF4 TMEM38A WDR33 XRCC5 YARS1 YWHAG ZFYVE16

Column: mmc3.xlsx-RPE_biological_process-Unnamed_510
Genes (57): ABCD1 ADO ARFGEF2 ATP5PB BDH1 CACYBP CALML4 CD151 CDC73 CMPK1 COL1A2 CREB1 DAGLB DDX3X DNM1L ENO2 ERLIN2 F11R FABP5 FLNA GPS1 GTF2I HNRNPA1 HSD17B12 ITM2C IWS1 MACROH2A2 MAPK3 MAT2B MATR3 MFGE8 NAT10 NUDT21 PAF1 PICALM POLR2G PPP5C PRKCD PRPF4 PTPRK RBM15B RPL26 RPS16 RTN4 SAR1B SOSTDC1 SPTAN1 SUPT4H1 TBCA TCIRG1 TJP1 TM9SF4 TRIM28 TWF1 UNC13D YWHAE ZFYVE16

Column: mmc3.xlsx-RPE_biological_process-Unnamed_511
Genes (54): CAMK2B CCN2 CDH3 CNDP2 COX5B CUL3 DYNLL1 EPB41L2 FARSB G6PD GBP1 GCN1 GNPDA2 GTF2I HNRNPH3 HNRNPL HNRNPR KRT1 KRT8 LTBP3 MTOR MYO7A NAXE NFS1 PBXIP1 PIK3C2A PNPO POR PPP2CB PPP2R1A PRKCB PRPS1 PTK2B RAB33B RAD21 RBM39 RFC2 RPL27 SARNP SLK SPINT1 SRP54 SSRP1 STRAP STXBP1 TMEM65 TPR TRA2A UBAC2 UQCRC2 VCL VEZF1 YWHAB ZCCHC8

Column: mmc3.xlsx-RPE_biological_process-Unnamed_512
Genes (58): AASS ADAR AGA ALDH1L2 ALKBH5 ATAD1 BAG2 CDC37 CEBPB COL14A1 COX7A2 DCAF1 DDX39B DDX5 DHX9 DLD F11R FABP5 FKBP1A FUS GALNT1 GJA1 GPC1 HSPA2 MAGT1 MAT2A MTA2 MYL9 NCBP1 NCEH1 NDUFA7 NIBAN2 NUP62 OGDHL PAF1 PDK2 POGLUT1 PPCS PPIH PPM1A PRPF8 PTPMT1 PTPRM S100A13 SEC61A2 SEC62 SERPINA3 SERPINB4 SFRP5 SRC SRP54 SRSF5 SSB STXBP1 SUN1 TIMP3 TMED1 UBE2M

Column: mmc3.xlsx-RPE_biological_process-Unnamed_513
Genes (59): ALDOC BCAT1 CAV1 CCN2 CFL2 CNP CPSF2 CTNND2 DCTN1 DLAT DSC2 EFR3B EIF4A2 FASTKD4 GATAD2B GSK3A H1-10 HDAC1 HDGF HLA-A HMGCL INSR IQGAP1 JAM2 MACROH2A1 MRTO4 NANS NDUFA9 NPC1 NUBP1 PEF1 PICALM PLPP3 POLR2G PRKCD PRPF8 PSMA7 PSMD3 PSPC1 RAB18 RBM15B RPL26 RPL31 RTN4 S100A9 SEH1L SGTA SHANK2 SMARCA4 SNAP29 SNRPA1 SPTAN1 SRSF3 STRA6 STT3B TRIM28 WDFY2 YWHAE YWHAG

Column: mmc3.xlsx-RPE_biological_process-Unnamed_514
Genes (58): ABCA2 ADAR AKAP12 ANP32E ARHGDIA ATP6V0A1 BDH2 C4A CAMK2D CAPN1 COX4I1 CUL3 DDX3X DDX42 DHCR24 EHD1 FARSB FBP2 FN3KRP G6PD GLUL H1-5 HNRNPK HPRT1 IGF1R ILF2 JAM3 LGALS3 MAT2A MIF NAMPT NUP210 NUP88 PAFAH1B3 PGAM1 PPM1A PRPF19 PTPRK RAB14 RAMAC RPS8 S100A10 SGCD SIN3A SLC25A12 SRC SRSF1 SRSF4 STIM1 TBCB TECR TGFB1I1 TRAPPC8 TRIOBP TWF2 UFL1 VPS26B YWHAB

Column: mmc3.xlsx-RPE_biological_process-Unnamed_515
Genes (58): ACSL4 ADAR ANKFY1 AP1M1 APEH BCKDK BGN CAV1 CBX8 CCT2 CLTB CLTC CRB2 CRYAB CSTA CTNNB1 CTNNBL1 CTSV CYP1B1 DDX17 DHX16 DKC1 ELAVL1 FASN GLRX3 GSK3A HINT1 HSP90AB1 HSPB8 HSPG2 IQGAP1 JAM3 MDK MMP14 MVP NDUFS5 NFIC NIPBL PDHX PGM1 PRDM16 PRPF8 RAB10 RAB14 RPA1 RPL27 RTN4IP1 SDHB SEC22B SF3A1 SNRPD3 TAGLN3 THY1 TMED9 UBAC2 UGGT1 VPS4A WASL

Column: mmc3.xlsx-RPE_biological_process-Unnamed_516
Genes (58): ABCE1 AEBP1 AK1 ALDH1A3 ALDOA APP ATP6V1G1 CAST CD47 CELSR2 CKB CLTC CNTNAP1 DCLK1 DDAH2 EFEMP2 EPHB2 EPHB3 EXOSC10 FASN FLNA H1-0 HMGA1 HNRNPU IDH1 KRT17 LSM4 MAPK1 MYO7A MYRIP NIPBL NPC1 NUDT21 NUP54 PLPP3 PRKCD PTPN11 PTPRM RIDA RNH1 RPL18 RPL7 RTCA S100A13 SAE1 SART3 SEC22B SET SMU1 SNRPD3 SNX12 SOSTDC1 SUN1 TAP2 TAPT1 TIAL1 UFL1 WASL

Column: mmc3.xlsx-RPE_biological_process-Unnamed_517
Genes (58): ADSS1 ADSS2 ALDH6A1 AP2B1 APP CSNK1G2 DAGLB DEK DNAJC3 DPYSL2 EFR3B EIF4A3 ENTPD8 FBLN5 FHL2 GBP1 GDI1 GJA1 GPRC5B GSTM3 GSTO1 HSPA4 HSPG2 ILF3 KRR1 MAPK1 MOCS1 MYH9 NEXN NUP205 PADI2 PDHB PDLIM5 PLGRKT PPIB PPIG PPP1R9B PSAT1 PSMB6 PTN QPRT RAB10 RHOB ROMO1 RPL26 S100A9 SAR1B SART1 SCARB2 SIN3A STX8 SUPT4H1 SUPT5H TPD52L1 WNT2B XRN2 YWHAB YWHAZ

Column: mmc3.xlsx-RPE_biological_process-Unnamed_518
Genes (57): ADD1 ADK ADNP AKAP12 ANXA3 ATP6AP1 BAG2 CPSF1 CRK DPM1 EHD1 EMG1 FABP5 GALNT2 GAPDH HDAC1 HHATL HLA-C HSP90AA1 ITGA6 KRAS MVP MYO7A NAT10 NMNAT1 NUP93 PADI2 PALM PFKL PFN1 PLAA PLD1 PLOD2 PPA1 PPP1R9B PPT1 PRDM16 PRKCB PYGL RABL3 RPL13 RPL21 RPL26 RPL27 SART1 SERPINH1 SF1 SHMT2 SLC25A1 SNX30 SRRT SULT1A1 SUPT4H1 TARS2 TMED10 VBP1 WBP11

Column: mmc3.xlsx-RPE_biological_process-Unnamed_519
Genes (58): ACOT7 ACP1 AGPAT2 AKAP8L ALG12 ANXA1 ANXA2 AP2B1 ATP6V1D CAST CCDC47 CCT8 CEBPB CLTC COG6 COL4A1 COX5B DDX23 DDX39B EGFR ELAVL1 GCN1 GLUL GNAI1 GRPEL1 HECW1 HIP1 HMGCL HPRT1 LAMC1 NUP43 NUP62 PARP1 PDXP PFN1 PGK1 PLPP3 PRDX2 PSMB6 PSMC5 RBM15 RPL27 RPRD2 SCAF4 SCARB2 SH3GLB1 SRC SRSF9 SSB SUGP2 TBL1XR1 TCOF1 THOC1 TOR1AIP1 TPRN TWF2 UCHL1 WASHC4

Column: mmc3.xlsx-RPE_biological_process-Unnamed_520
Genes (55): AARS1 ABHD16A ALDH1L2 ATP6V1C2 BCAS2 CAB39 CD151 CLSTN1 CMPK1 CPSF2 CPT1A CRB2 CREB1 CRKL CTSC CXADR DDX5 DHCR24 DPYSL3 EEF2 FERMT2 FLNA GALK1 GBA2 GPX1 HSP90AA1 ILK KPNB1 KRT16 LIG3 MOG MTREX NCAM1 NME1 NR2C2 PABPN1 PDCD4 PGAM5 POLDIP3 PRDX2 PRKDC PTGES3 RAB18 RBM14 RPL31 RTCB SARS2 SRC SRP9 TAP2 TAPT1 TGFB2 UBXN4 VDAC1 YWHAG

Column: mmc3.xlsx-RPE_biological_process-Unnamed_521
Genes (56): ABCA2 ACBD5 ANXA1 AP1M1 AP2B1 APP APRT AZGP1 CAMK2A CD46 CDK5RAP3 CKB CLCN2 CSPG4 DDB1 DHX9 DKC1 EHD1 EPB41L3 FASTKD4 FIP1L1 FTL GBP1 GPD2 GPM6A HARS2 HSP90AB1 ITIH5 LAMB2 LSM4 LTBP3 MBD3 MRPS9 NCBP1 NDUFA8 PACSIN1 PCNA PEF1 PHF5A PRPS1 PYGB RAB5A RALB RBM25 RPL6 SAR1B SART3 SNRNP70 SPON2 STX8 TBL2 TCIRG1 THRAP3 VMA12 WFS1 ZFYVE16

Column: mmc3.xlsx-RPE_biological_process-Unnamed_522
Genes (56): ACAD9 ANK3 AP2M1 ATP1B1 BAX CA2 CAND1 CCNA2 CKAP4 CLTC CPT1A CTNNB1 CTSZ DLG3 DNAJC3 ECHDC3 ELOB EXOSC2 FASTKD5 FLNA GMPPB GOT1 GSTP1 HNRNPA2B1 IDH1 IGF2BP3 LRRN1 MFRP MYO7A NME1 NUDT21 NUP107 PAFAH1B1 POLR2E POLR2G PPCS PPP1R10 PRKCB PRPF19 PSMA7 RAB14 RCOR3 RPS8 RPTOR RTN4 SEMA3B SF3B6 SRSF1 SUPT16H TIMP3 TMED10 TMED4 UBXN4 XRN2 YIF1B ZCCHC3

Column: mmc3.xlsx-RPE_biological_process-Unnamed_523
Genes (52): ACOT9 AKR1B1 ANXA1 APRT ATP6V1A CARS1 CCT3 CDC42EP4 CLU CTNNB1 DAG1 DSC2 EEF2 EIF5 EPB41 F11R FLRT3 FN1 FUBP1 GAPDH GCN1 GNAS HDHD5 HNRNPR HYOU1 IFITM3 INPP5K INSR MLYCD NAGK PAFAH1B1 PCYOX1L PGRMC1 PLAA PPP1R9B PSMA7 RAVER1 RHOF SEMA3B SEMA4B SET SMPDL3B SPR SPTAN1 SRCIN1 SSB TCIRG1 TMED7 UGGT1 USP39 YBX3 YWHAG

Column: mmc3.xlsx-RPE_biological_process-Unnamed_524
Genes (52): ABCD1 ABI2 ADAR AKAP8L ATP6AP2 CAP2 CCNA2 CLSTN1 CYP1B1 DAB2IP DCLK2 DHCR24 DVL3 EGFR EPHB2 FASN FBLN5 GNAQ GNAS HAAO HCFC1 HNRNPH3 HSP90AB1 ISYNA1 MAOB MAPK3 MPST MTHFD1 NDUFA7 NFIX NFS1 PDCD6IP PLXNB3 POLR2A PRKDC PSIP1 RAB33B RPL31 RPL4 RTCA SART3 SEH1L SERPINA1 SLC23A2 SLC27A2 SLC35F6 SNX12 TJP1 TOP2B TUBB WARS1 YWHAB

Column: mmc3.xlsx-RPE_biological_process-Unnamed_525
Genes (54): ABCE1 ABR AGAP3 AMFR ANXA2 ANXA7 AP1M1 AP2B1 APEX1 ASPSCR1 ATAD1 BAIAP2 CDC5L CLTC COL5A1 CSPG4 DDX18 DDX3X DSP EGFR ERLIN2 GBA2 HSPG2 IWS1 KHSRP LIMS1 NDUFS5 NFIC NIPBL NUDT4 NUP107 NUP155 NUTF2 OGDHL PAK2 PDHA1 POLR2G PPIG PPP2R5D PRKCB PSMC5 PTBP1 PTK2B RBM47 RPL21 RRBP1 S100A13 SFRP5 SRP14 SRRT STXBP2 SULF1 TSPAN14 WDR77

Column: mmc3.xlsx-RPE_biological_process-Unnamed_526
Genes (55): ACTL6A AK1 AKR7A2 ANXA2 ANXA7 ATP6AP2 ATP6V1B2 BAX BIN1 CAV1 CEBPB CLU CPSF1 CST3 CTBP2 CTSH DCN DCPS DLG3 DNM1L GAPDH GJA1 GNPDA2 GOLGA2 HNRNPD HSP90AB1 IDH1 IK IQGAP1 MACROH2A2 MAGI2 MAPRE3 MAT2A MBP MTA2 MTAP NCBP1 NDUFS4 NR2C2 PABPN1 PARK7 PLAA PMPCA RAC3 RFC1 RHOBTB3 S100A7 SFPQ SH3GLB1 SIRPA SLC3A2 THBS1 U2AF2 UGP2 WBP11

Column: mmc3.xlsx-RPE_biological_process-Unnamed_527
Genes (55): ADAM10 ARHGDIA ARPP19 ASS1 ATIC CAMK2D CAMSAP3 CARS1 COLEC12 CRKL ERLIN2 FARSB FASN FXR1 GDI2 GSS GTF3C5 HAGH HINT1 HMGCL HNRNPD HNRNPDL HNRNPK HNRNPU KHSRP LAMA2 MACROH2A2 MAGI2 MAP1B MOCS1 NIBAN2 NUP160 PAF1 PARP4 PCBP1 PFAS PLXND1 POLDIP3 POR PPME1 PRODH PRPF3 REEP6 RFC2 RPL13 S100A9 SNRNP40 SRR SRSF9 TCERG1 THOC1 UQCRC2 UQCRQ WASHC4 WDR24

Column: mmc3.xlsx-RPE_biological_process-Unnamed_528
Genes (52): AARS1 ACSL4 ACTA2 AGRN AKAP12 ANP32E ANXA6 AP2B1 ASPSCR1 CAPN2 CLTB CPNE1 CSTF1 DDT EPHB2 FASN GMFB GSTP1 GTF3C3 GTF3C4 HDAC1 HK1 HSPB8 IDH3B KHSRP MOSPD2 NDUFS7 NIBAN2 NPC1 NPM1 NUP155 PKP2 PLIN2 PPA1 PPIG PPP1R10 PRDM16 PRKDC RBM26 RPL37A SGTA SLC23A2 SNX27 SOSTDC1 STXBP1 TAP1 THY1 TLN1 TP53BP1 TSFM TTR ZMYND8

Column: mmc3.xlsx-RPE_biological_process-Unnamed_529
Genes (54): AGPAT4 ATP8A1 CAD CEBPB CELSR2 COL1A2 CPSF1 CST3 CTSZ DDX3X DUT EIF4A3 EXOSC2 FBP2 FN1 GALE GDA GLS GPX1 HNRNPA2B1 IFI30 IGFBP7 IPO7 LYZ MAPRE3 MARK2 MFN2 NMNAT1 NUP62 NUP93 NUP98 PAK2 PARK7 PDCD4 PDHB PGK1 PPM1B PTPN11 RBM25 RHOBTB3 RNMT RPL6 RPL7 RPTOR SCAI SRC SRSF10 TBCB TMEM38A TRA2A TSPAN14 UCHL1 WDR5 WNT2B

Column: mmc3.xlsx-RPE_biological_process-Unnamed_530
Genes (52): ABCB6 AHCY ARFGAP1 BAIAP2 BLVRA CDC37 CFL2 CPPED1 CXADR EDC4 ELOB FARP1 GDI2 GPAA1 GYG1 HDAC1 HSD17B4 IGFBP5 IK MACROH2A1 NCBP3 NDUFB3 NMNAT1 OXCT1 PEBP1 PFKL PFKP PLOD2 PLXNB2 POGLUT3 POLR1C PPME1 PTN PTPRA RAB33B RAD21 RBM15 RHOB RPL13 RPL4 SIRPA SRC SRSF3 STT3B SUPT6H SYT17 TAPT1 TARDBP TCOF1 TMED4 U2AF2 VPS26B

Column: mmc3.xlsx-RPE_biological_process-Unnamed_531
Genes (50): ACOT7 ADH5 AGK ALYREF AP2A1 APP ARFGAP1 ASH2L ATP6AP2 ATP8A1 BIN1 CAT COL18A1 CRB2 CSTF2 CSTF3 DNASE1L1 EEF2 FKBP1A GLDC GLUL GSTP1 HNRNPA1 HPRT1 HSD17B2 MCCC1 MLYCD NDUFA8 NUP133 PFN2 PGM2 PGRMC1 POLDIP3 PRMT5 PTPRD QDPR RAB14 RABL3 RANBP2 RPL13 SMPD4 SNRNP70 SNX25 SRC SSB STMN1 TIMM44 TMED7 TOLLIP WASL

Column: mmc3.xlsx-RPE_biological_process-Unnamed_532
Genes (52): ABCD1 AKR1B1 ANXA5 APRT ATP6V1G1 BASP1 CAMSAP3 CD9 CPSF2 CRB2 DCTN2 DDX3X DLD DNAJC3 EEF2 FLNA GFRA2 GOLGA4 GSTM2 HK1 HNRNPH3 HSPB8 IL33 JAM3 KDM1A KIRREL1 MAPK3 MMP14 NDUFS6 NUP58 PALM PLPP6 PRNP PYCR2 RAB14 RPL31 S100A11 SCD5 SF3A3 SNRNP200 SORBS3 SORCS2 SRSF4 SSB THY1 TLN1 TNFRSF14 TOLLIP TSN UBE2K WDR77 YKT6

Column: mmc3.xlsx-RPE_biological_process-Unnamed_533
Genes (51): ABCE1 ACSS1 ACTR1A ALDOC ASPH C1orf35 CCAR1 CRAT CREB1 CTBP1 DBNL DDX18 EGFR EXOSC8 GJA1 GPD2 HNRNPR HVCN1 IRF2BPL KRT17 KRT18 MMP14 MTX3 NCBP1 NDUFB8 NUDT21 PGM2 PKM PLA2G15 PLD1 PLXND1 PPA1 PSMA6 PSMD5 RAB14 RPL31 RPL6 SCRIB SIRPA SMPDL3B SNRPA STIM1 STXBP2 TARDBP UBAC2 UBE2N UBR5 UCHL1 UQCRQ XRCC6 YWHAQ

Column: mmc3.xlsx-RPE_biological_process-Unnamed_534
Genes (50): ACOT9 AP1M1 APP BAIAP2 CACNA2D1 CAVIN1 CCT2 CLU CRMP1 CTSH CUX1 CYC1 DBN1 EPHB2 FKBP1A GBP1 GMPPB GNAI1 HCFC1 HDAC2 HNRNPU HNRNPUL1 IGF2BP2 INPP5K IPO7 KRT17 MAN2A1 MANBA MAP1B NCOR2 NFS1 PADI2 PCYOX1 PDCD4 PGK1 PPP1R9B PRPF6 PTGIS PTK7 RHOB SERINC1 SORBS3 SRP19 SRRM2 TCP1 TFG TMED4 TYR VCL XRCC5

Column: mmc3.xlsx-RPE_biological_process-Unnamed_535
Genes (52): ANK2 BAX BDH1 CAMSAP3 CAT CD9 COL4A1 CPNE1 CPSF6 CRYAB CTSC DCAF1 DCPS DDB1 DYNLL1 EMILIN1 EPB41L3 FLNB GATAD2A GLS GPD2 GPM6A HSPG2 IQSEC1 ITM2C KDM1A KRT18 MAN2B2 NPM1 NUDT21 NUP98 OGDHL PAF1 PDHA1 PPA2 PPT1 PSMA7 PSMC5 RANBP2 RING1 SCRIB SNAP29 SNRPC SNX25 TARDBP TFIP11 TMED7 USP14 USP9X VPS54 XRCC5 YARS1

Column: mmc3.xlsx-RPE_biological_process-Unnamed_536
Genes (53): AARS1 AARS2 ANK3 APP BAIAP2 BSCL2 CAT CAVIN1 CCAR2 CLIC1 COL1A2 CPNE1 DCTN2 DLG3 DPYSL2 DPYSL3 DYNLRB1 ELAVL1 ERBIN FBN2 GLS GPS1 HLA-C HNRNPL HSPG2 LONP2 MAN2B1 MIF MYG1 NCBP3 NCSTN NDUFB6 PDK1 PGAM1 POLR2G PPP2R1A PRELP PRPF19 PTGES3 RAB5A RPL37A RPL4 SCAI SEC61A1 SERPINA3 SERPINB9 SERPINH1 SHMT1 SMARCA4 SNRNP40 TUBA1A UBAC2 XRCC5

Column: mmc3.xlsx-RPE_biological_process-Unnamed_537
Genes (50): ABCA2 AKAP12 ANK2 ANXA1 CA2 CAPN2 CELF1 CSPG4 DSC2 DYNLL1 EIF4A3 FBN1 FHL2 GSPT1 GTF3C3 GYS1 HMGCL IK IL33 KRT2 LTA4H MAPK1 NCBP1 NDUFA7 NME1-NME2 NUP205 PALLD PARK7 PCSK6 PDGFRB PDS5A PGM1 PRMT5 PTPRA RAB38 RABL3 RAD21 RBM14 RFC4 RHBDD1 SF3A2 SFPQ SNRPA SPCS3 SRSF3 STXBP2 TCP1 THOC2 UBE2Z USP9X

Column: mmc3.xlsx-RPE_biological_process-Unnamed_538
Genes (53): AASS AP1B1 C4A CAD CDK5RAP3 CLSTN1 CTBP2 CTNNB1 DDB1 DYNLL1 ELAVL1 EPHB2 EXOSC6 FKBP4 FRZB FUBP3 GSK3A HACD3 HINT1 HNRNPA3 HNRNPD HSD17B4 HSP90AB1 IGF2BP2 INPP5K IQGAP2 JAM3 LONP2 MRTO4 MTOR NME1-NME2 NUP107 PDXP PICALM PTGIS PTMA RAP2A RBM26 RBM4 RPL30 SBF1 SETD3 SHMT1 SRM SRSF4 SYMPK SYNE2 TCP1 TJP1 TXNL4A UGDH WDR1 ZDHHC5

Column: mmc3.xlsx-RPE_biological_process-Unnamed_539
Genes (52): ABCB6 ABI2 AKR1B1 ALYREF AMFR AP1G1 AP2A1 AP2A2 ASRGL1 CAMSAP3 CKAP5 CPSF7 CREB1 CSPG4 CTR9 DAG1 DPP7 DUT FARSA FASN FBP2 FLRT3 G6PD GFRA2 H1-0 HLA-B HNRNPK LOXL1 MARK2 MYH9 NAMPT NIPBL PCYOX1L PFAS PFKL PICALM PKM PRKDC PRPF4 PSME1 RAB35 RALA SERPINB6 SHMT1 SNRPB2 SUPT6H TGFB1I1 THOC2 TPM1 TRAPPC1 TSC22D4 VASP

Column: mmc3.xlsx-RPE_biological_process-Unnamed_540
Genes (52): AEBP1 AGPAT2 AGRN ALDH3A2 AP2A1 APRT BDH2 C3 CRK CTBP1 DDX39B DSTN FAF2 FBLN5 FOLR1 GJA1 GNAQ HMGA1 HNRNPD HNRNPH3 HNRNPR HSPA4 ITGA3 LIN7C LLGL1 NMNAT1 NOG NPEPPS NUP214 NXF1 PARP1 PCBP1 PDS5B PFKP PITPNB PLCD1 PLXNA1 PPP1R10 PYGL RALY RBM4 RHBDD1 RPL37A SF3B4 SLC25A12 SORCS2 SRCIN1 SRSF9 SUDS3 SUPT6H TSFM UBE2L3

Column: mmc3.xlsx-RPE_biological_process-Unnamed_541
Genes (53): ACOT7 AGPAT4 ALDH1L1 ANK3 ANXA1 APPL1 ARID1A ATP6V1D ATP6V1H BAIAP2 CCAR1 CDC50A CEND1 CERS1 ERGIC1 G6PD GCN1 HDAC2 HK1 HNRNPLL HNRNPU KRT9 MACROH2A1 MAP1B NCBP1 NDUFV1 NUP214 OTUB1 PARK7 PIN1 PPP5C PRKDC PRMT5 PRNP PTPRD RANBP1 RHOBTB3 RPL21 RPLP2 RPS8 SCPEP1 SF3B3 SLC35B2 SLC35F6 STRAP SUPT4H1 SURF4 TGFB2 TMED10 UROD VMA12 XRCC5 ZC3H11A

Column: mmc3.xlsx-RPE_biological_process-Unnamed_542
Genes (52): ANXA2 AP2M1 APEX1 APRT ARL2 ASS1 C2CD5 CAPN1 CDC73 CNP CPPED1 DAGLB DCAF1 DCN DDX17 ELOB EMILIN1 EXOSC10 GPS1 GPX4 HSD17B4 HSPB1 HYDIN JUP KHDRBS1 LIMS1 MAT2A MAVS MRAS MRTO4 MTAP MVP MYO1C MYO1D NDUFC2 NONO NUP155 PLRG1 PLXND1 PNPO POGLUT3 PPIH PRPF6 RAB11FIP1 RPL6 SBDS SMC1A STRAP TALDO1 THY1 UBXN6 UGDH

Column: mmc3.xlsx-RPE_biological_process-Unnamed_543
Genes (52): AK5 ALYREF AMFR ANGPTL4 CD46 COL14A1 CPD CPSF6 CSTF3 FOLR1 GNL3 GPI GYS1 HK1 HNRNPC HNRNPK HSD17B12 IMPDH2 MAGI2 MAPRE3 NCSTN NIT2 NUDT16L1 NUP153 P2RX4 PC PKM PLEC PLPP6 PSME2 PTPRA PTPRD RAB2A RAC3 RFLNB SBDS SERPINA3 SMARCA4 SMU1 SPTAN1 SPTBN2 SRP19 TFRC TPR UCHL1 UQCRQ VAMP3 VPS26B WDR33 XRN2 YWHAH YWHAZ

Column: mmc3.xlsx-RPE_biological_process-Unnamed_544
Genes (52): ACOT9 ACTA2 ACTN1 ARPP19 BAX C4A CAPN2 CFL1 CFL2 CNPY3 CRKL CTSZ CXADR DDX39B DDX5 DEK DHX16 EPHB3 ERBIN FARSA FBN1 GAP43 GJA1 HBA1 KRT14 MAP2K2 MFN2 MYG1 NIBAN1 NIT2 NMNAT1 PAK2 PGM2 PIAS1 PICALM PIP4K2C PRDX2 PRMT5 PRPF31 RAB5B RAMAC RPS16 SCD5 SERPINB9 SORCS2 SSRP1 TBL1XR1 TFRC TP53BP1 TUBA4A USO1 YWHAG

Column: mmc3.xlsx-RPE_biological_process-Unnamed_545
Genes (52): ACSS1 AGL AKAP8L ALDOC AP1S2 APP BASP1 BCKDK BSG CNP CRYAB DHX9 EIF4A3 EXOSC10 G6PD GPAA1 GPX1 HNRNPA2B1 HNRNPU HPRT1 HSPA2 KRT16 MACF1 MACROH2A1 MAPK3 MSN MTA2 NFIC NUP35 PDHA1 PDHB PDIA5 PFKP POLDIP3 PSME1 RPL6 RPS8 SF1 SPCS3 SRSF7 STXBP1 SUPT5H TALDO1 TBCA TMEM38A TOLLIP TRIM28 TTR TXNL1 YWHAH ZC3H14 ZYX

Column: mmc3.xlsx-RPE_biological_process-Unnamed_546
Genes (53): ABCA7 ABCD1 AKR1B1 ALDOA CLPTM1 CLU CYC1 DDB1 DIPK2A DLAT FKBP4 FN1 GLDC GLO1 GSPT1 HMGA1 HSPA2 ILF3 IMPDH2 IPO9 JAM3 LIG3 NCSTN NDUFB6 NFIX NUP62 OXCT1 PAFAH1B1 PLRG1 PMPCB PNPLA6 POGLUT1 PPP2R1A PRKCD PRPF19 RAB33B RAB5B RANBP2 RBM39 RPL18 RPL30 RPS16 SERPINH1 SRRM1 STBD1 TAGLN3 TIPRL TXNL4A U2AF2 WARS1 XRCC5 XRN2 ZYX

Column: mmc3.xlsx-RPE_biological_process-Unnamed_547
Genes (53): AGK AP2A2 BRD4 BST2 CAPN2 CCN2 CPNE1 CTBP1 CTSH DAG1 DCD FUS GPS1 GUK1 HNRNPM HSD17B2 IGFBP7 IL33 ILF3 IMPA1 KHSRP LIN7A MYLK NME1 NME1-NME2 NUDT21 NUP98 PCNA PDHX PFKL PIP4K2C PKM POLR2G PPIH PPP3CB PRKCD PTPRA QDPR QPRT RALA RNASE1 RPL13 RPLP2 SF1 SMCHD1 SNAP23 SNRNP70 SRC SRP19 TFG TOR1AIP1 TRAPPC8 UBE2L3

Column: mmc3.xlsx-RPE_biological_process-Unnamed_548
Genes (54): ALDOA ALKBH5 CAT CTNND2 CUL1 DBN1 DNAJC3 ERBIN ERLIN1 FARSB FBN1 FKBP4 FSCN1 GLS GMPPB GPRC5B GPX1 GTF3C1 HDGF HHATL HNRNPA0 HSPA4 ITGA3 KHSRP LMAN1 LPCAT1 MAVS NRP2 NUP35 NUP37 NXF1 PDK1 PLIN3 PLXNA1 PLXNB3 PRNP RAB14 RTN4 SART3 SBF1 SF3B4 SIN3A SNRPA1 SPCS2 SRPRA STT3B SULT1A1 TCOF1 TPR TRIM28 TUBB3 UQCRC1 WARS1 WDR33

Column: mmc3.xlsx-RPE_biological_process-Unnamed_549
Genes (54): ABCC1 ABHD16A ABI2 ALDH1L1 ALKBH5 ARID1A BAX CAMK2B CDC37 CLTA CPM CRK DCN DHX9 DPYSL2 DUT DVL3 FDPS G6PD GDPD5 GPC1 GYS1 H1-5 IGFBP7 ILF3 IPO7 ITGA3 KRT5 LGALS3 LTA4H MAT2B MVP MYH10 NDUFV2 NIPBL NME1-NME2 PDCD6IP PDS5A PPP1R9B PSMD5 PSME1 PTPRK RAMAC RBM39 RRBP1 SMPDL3B SPCS3 SRP54 SRSF7 STMN1 SYT17 TBL1XR1 UCHL1 ZC3H11A

Column: mmc3.xlsx-RPE_biological_process-Unnamed_550
Genes (55): AASS ADH5 ATP6AP2 C2CD5 CAST CAVIN1 CLTC CNDP2 DDX3X DNM1L EIF4A2 EMILIN1 FECH FUBP3 FUS GAP43 GLUL GPX1 GSK3A HECW1 HHATL HNRNPU IMPDH2 INPP5K KRR1 KRT16 KRT6B LDHB MIF MTOR NCSTN NONO OLA1 PAWR PBXIP1 PDCD6IP PFKP PKP2 PPP5C PSMF1 ROMO1 RPA1 RPL30 SART1 SEC61A1 SEH1L SRSF5 STT3B STX8 TBCD TM9SF4 TMED9 UBE2N VTA1 YWHAE

Column: mmc3.xlsx-RPE_biological_process-Unnamed_551
Genes (54): ACBD5 ADAR ADD3 ADH5 AKAP12 APEH APP ATP1B1 B4GALT7 CAPN2 CCAR2 CLTB CNN1 CST3 CUL3 DCLK2 DCTD ERLIN1 G6PD GAPDH H1-10 HECW1 HSD17B12 IAH1 JUP KDM1A KDM3B KRT14 KRT8 MACF1 MAPK1 MTDH NUP153 NUP160 NUP210 PPP1R9A PRKCB PTPMT1 PTPRD RAB11FIP1 RAB38 RBM15B RIDA RNMT SERPINB9 SHMT1 SNX12 STXBP2 TACC1 TAP2 TFPI2 TOR1AIP1 USP9X YWHAZ

Column: mmc3.xlsx-RPE_biological_process-Unnamed_552
Genes (55): ACTN4 ADK ADNP ANXA5 ASPH CAV1 CEBPB CMAS CPPED1 CRELD1 CSTA CUL1 DCN DDX23 EFEMP1 EFEMP2 EIF4A2 ELAVL1 ERG28 F11R FRZB GATAD2B GFPT1 GOLGA4 GPX1 GSTP1 H1-5 IL33 INPP5K KRT18 MAD2L1 MBD3 NAMPT NOS1AP NR2C2 NUMB NUP88 NXF1 OXCT1 PADI2 PDXP PGM5 PLXND1 RAB6B RPL37A SERPINF1 SLC35B2 SNU13 SSR1 SSRP1 SUPT6H SYNGR1 TWF2 USO1 YWHAZ

Column: mmc3.xlsx-RPE_biological_process-Unnamed_553
Genes (55): ABCE1 ABI2 ADNP AP1S2 ATP6V1D BSG CAMK2D CD47 CNP DDX3X FASTKD5 FKBP4 GSTM3 GTF3C2 HLA-C HSD17B2 ITGA7 ITIH5 LONP2 MTA2 MYBBP1A MYO1D NDUFA10 NDUFA12 NDUFS4 NSFL1C PLPP6 PLXNB2 PPM1A PRMT5 PTPRK RAC3 RAP2A RBBP5 RCOR3 RHBDD1 RIDA RPL4 SAR1B SART1 SCAF4 SCRIB SEC22B SERPINB6 SRSF9 TBL2 TCP1 TFIP11 TGFB1I1 TMEM106B UFL1 VAMP3 VAPB WASL ZC3H11A

Column: mmc3.xlsx-RPE_biological_process-Unnamed_554
Genes (56): ADAR AGA APEX1 ASH2L ATXN10 BDH2 BGN C2CD5 CARS1 COL12A1 COL4A2 DDX39B DKC1 DLAT EFEMP1 ELAVL1 FASN FUBP3 FUCA2 GNL1 GULP1 HSP90AA1 ILK INPP5K ITGB4 KPNB1 KRAS MAP1B MAP2K4 MTREX NAT10 NDUFB1 NUP205 NUP93 PAFAH1B1 PARK7 PARP1 PGM2 PKP2 PLOD3 PPIB RPL18 RPL26 RPL37A RPTOR SFPQ SIN3A SIRPA SRCIN1 SRPRA STRA6 THOC2 UGDH USP39 XRCC5 YWHAQ

Column: mmc3.xlsx-RPE_biological_process-Unnamed_555
Genes (55): ACYP2 ALDH1A3 C3 CCT8 CEBPB CERS1 COLEC12 DAAM1 DDX23 EIF3B FBN1 FLNA FLNB FXR1 GCN1 GLG1 GLUL HARS2 HNRNPD ILK INPP5K LAMA5 LIN7A MAP1B MOG MPST MYO7A NME1-NME2 NOG NPM1 NUDT5 NUP153 PABPN1 PAFAH1B1 PDXK PFN1 PHC2 PKM PRPF40A PSIP1 PSMD3 PSME1 PTPN11 QDPR QPCTL RAP2B RDH5 RFC1 RPL27 S100A13 SERPINA1 TGFB2 TMEM38A TTC7B VEZF1

Column: mmc3.xlsx-RPE_biological_process-Unnamed_556
Genes (53): ADSS1 ALCAM ALDOA ALYREF ANXA1 APPL1 AZGP1 CAD CCDC47 COL1A2 CYP27A1 EEF2 FARSA FARSB FOLR1 GBP1 GLG1 GOLGA2 HIP1 ITIH5 KIF2A LNPEP MPST NAT10 NPM1 NUP37 NUP58 NUP62 PLAA POR PPP1CA PPP5C PRKCD PRKDC PSME2 PTN PTP4A3 PTPRM RBM14 S100A10 SERPINA1 SHMT2 SLC30A1 SSB SUPT6H SYMPK SYNE2 TOP1 TP53BP1 TRIM28 UBXN6 USO1 VCL

Column: mmc3.xlsx-RPE_biological_process-Unnamed_557
Genes (54): ADD1 AP1S2 ARL2 B4GALT7 BAX CAMK2B CAMSAP3 COX5B CSPG4 DAGLB DDX41 DIPK2A DNM1L FIP1L1 FTL GMFB GOLGA2 GOT1 GPS1 GRWD1 GSS HAGH HPRT1 HSD17B4 IGF2BP2 IGF2BP3 JUP KPNB1 MAPK1 MMP14 MTOR NDUFA7 NIPBL PAFAH1B1 PARVA PFAS PLAA PPP3CB PSMD5 RAB18 RNMT RPL31 SAR1B SF3B6 SHANK2 SHMT2 SMCHD1 SNX27 SPINT1 SYNGR1 TALDO1 TPR WFS1 YWHAG

Column: mmc3.xlsx-RPE_biological_process-Unnamed_558
Genes (55): ACAD9 ADSS1 AHCY ALDH1L2 ALG12 ARID1A BAG2 BUB3 COL14A1 CRK CTNND2 CUL1 DCN DDB1 DPYSL3 EHD1 EIF2B1 ERBIN FASTKD4 GULP1 HECW1 HNRNPU HSP90AA1 HSPA2 IMPDH2 KHDRBS1 LSS MAGT1 MYH14 NCBP3 NUP54 PDK1 PDLIM4 PDXK PLAA PPP2R5D PSMC5 PTK2B RAVER1 RBM4 RPL18 RTCB SLC25A12 SLC3A2 SNX25 SPR TPM1 TSN TTC7A TUBA4A TWF1 UTRN VCL YBX3 ZFYVE16
